Paper: PMC4289690
Source: Rummagene, which extracts columns of genes from supplementary tables. Genes are given as human symbols even where the study used another organism, and not in the table's order.

Column: mmc3.xlsx-Table_S7-Li_et_al_J_Invest_Dermatol_2014_psoriasis_lesion_vs_control_skin
Caption: Table S7. Gene Expression Data in Psoriasis and AD Relating to Candidate Genes Identified by Comparative AnalysisGene expression data available from published and publically available data sets are summarized for candidate genes
Genes (17): IL13, FLG, PTTG1, IL12B, HLA-DRB1, KIF3A, HFE, HLA-C, PRKRA, HLA-B, ANXA6, SLC22A4, HRNR, RAD50, MICA, TNIP1, HLA-DRB5

Column: mmc3.xlsx-Table_S7-GEO_https_www_ncbi_nlm_nih_gov_geoprofiles_Psoriasis_Yao_et_al_PLoS_One_2008; mmc3.xlsx-Table_S7-Cole_et_al_J_Allergy_Clin_Immunol_2014_uninvolved_atopic_skin_vs_control; mmc3.xlsx-Table_S7-GEO_https_www_ncbi_nlm_nih_gov_geoprofiles_Plager_et_al_Exp_Dermatol_2007_and_Tintle_et_al_J_Allergy_Clin_Immunol_2011
Genes (18): FLG, PTTG1, ANXA6, RPTN, HFE, HLA-DRB5, RAD50, PRKRA, IL12B, HLA-C, TNIP1, HLA-DRB1, MICA, KIF3A, SLC22A4, IL13, HRNR, HLA-B
